Paper: PMC11754769
Source: Rummagene, which extracts columns of genes from supplementary tables. Genes are given as human symbols even where the study used another organism, and not in the table's order.

Column: 40200_2025_1562_MOESM1_ESM.xlsx-a_Characteristic_proteins-Gene_symbol
Genes (291): AASDH, ACAT2, ACE, ACHE, ACTA1, ACTBL2, ACTC1, ACTG1, AFTPH, AGBL5, AKT1, ALAD, ALDOC, ANGPTL6, ARHGAP45, ARL6IP5, ARMC6, ARPC2, ARPC5, ARPIN, ASAP1, ASXL3, ATM, ATP10B, ATP5MG, ATP5PF, ATP6V0C, ATP8A1, ATRN, ATXN7, BROX, BSG, C11orf97, C12orf42, C5AR1, CA1, CA13, CACNA1A, CACYBP, CAP1, CAPNS1, CARMIL2, CASQ1, CCS, CD247, CD37, CD46, CD55, CEMIP2, CEP192, CFAP20DC, CFHR5, CHAMP1, CHMP6, CHRNA4, CHST7, CLASP2, CLDN5, CLEC1B, CLTB, CMTM6, CNN2, CNTN1, COL22A1, COLEC10, COLEC11, COX4I1, COX5B, COX7A2, CPM, CPN1, CPT1C, CRISPLD2, CRKL, CROCC, CST6, CTSH, CYB5R1, CYP27A1, CYP2B6, CYP2F1, CYP4F11, DAB2, DDAH2, DDT, DDX3X, DNAI4, DNAJA2, DOCK10, DOCK7, DRC7, DUSP3, DYNLL2, EARS2, ECM1, EHD3, EMILIN1, EML6, ENG, EXOC3L4, F13A1, FAM114A2, FASN, FBN3, FCER1G, FGA, FGB, FGG, FGL1, FHOD1, FLG2, FN1, FREM3, GAPVD1, GCLC, GET3, GNG11, GNPTAB, GP1BA, GP5, GPD1L, GPX1, H1-3, H2BC1, HBA1, HBQ1, HEBP1, HLA-DRA, HMBS, HPSE, HS6ST3, HSPA9, ICAM1, ICAM3, IFT74, IGFBP4, INF2, IPO5, IRX3, IST1, ITGA6, ITGAL, JUP, KALRN, KBTBD2, KEL, KIAA0513, KLHDC3, KMT2A, KMT5B, KPRP, KRT31, KRT74, KRT86, LAMTOR1, LAMTOR5, LCP2, LGALS1, LGALSL, LMAN2, LPCAT2, LRCH1, LRRC59, LTA4H, LZIC, MANF, MAPK13, MAPRE1, MARS1, MCM2, MCMBP, MDH1, MDK, MPIG6B, MS4A1, MUC4, MYO5B, MYO9B, NAPRT, NCAM2, NCEH1, NES, NFKB1, NHERF1, NHLRC2, NINL, NNT, NT5E, OSTF1, PACSIN2, PAPOLA, PARK7, PCBP2, PDCD10, PDE5A, PDGFA, PDIA6, PDLIM5, PER3, PGM1, PGRMC2, PHB1, PHOSPHO2, PI4KA, PKHD1L1, PLCH1, PLEKHF2, PLEKHG4, PLEKHO1, PLPBP, PLS3, PLXNA4, POGLUT1, POTEH, PPP1CA, PPP1CB, PPP2CA, PPP6C, PRG3, PRKAR1A, PRKAR2A, PRKCA, PRKDC, PRSS3, PSMB9, PSMD7, PSMF1, RAB3D, RAB6B, RDH11, RFTN1, RNF103, RNF123, RNF40, RPS6KA3, RSU1, RYR2, S100A6, SCYL2, SDCBP, SEC14L3, SEC22B, SEPTIN11, SERPINA10, SH3BGRL, SIGLEC9, SLIT3, SPRR2E, SRI, SSH3, ST6GAL1, STAT3, STEAP3, STIM1, STK38, STK4, STX7, STXBP2, SYK, SYNCRIP, SYTL4, TAOK1, TBCB, TIMD4, TKT, TMEM126A, TNIK, TPM1, TPM2, TPM4, TPT1, TREML1, TSLIG3A, TYMP, UBA7, UFM1, UMOD, UNC5A, UQCRC2, UROD, VBP1, VCAM1, VDAC1, VWF, WAS, YWHAQ, ZC3HAV1L, ZFHX3, ZNF350, ZNF462, ZYX

Column: 40200_2025_1562_MOESM2_ESM.xlsx-a_Characteristic_proteins-Gene_symbol
Genes (33): BLVRB, BPGM, CA1, CA2, CCDC80, CENPF, CEP290, DDT, DEFA5, DMKN, ERN1, HBA2, HBB, HBD, HBG2, IGFBP2, KRT14, KRT2, MIF, MLXIPL, NPPA, PRDX1, PRDX2, PRDX6, RPS8, S100A4, S100A6, SCGB3A1, SUPT6H, TXLNB, TXN, UNC13B, ZBED1
